Paper: PMC11195426
Gene lists read by software from the paper's tables and supplementary files (Rummagene). Names were converted to human gene symbols, whatever the organism studied; row order is not kept.

Column: j_mr-2024-0008_suppl_010.pdf-0-Unnamed_0
Genes (9): BMP4 MAT2A NOTCH1 PIK3CA PRKAA1 RERE TP53 TRA2B UNC13C
